Source: Rummagene, which extracts columns of genes from supplementary tables. Genes are given as human symbols even where the study used another organism, and not in the table's order.

Genes (200): ABI3BP ACTA2 ADAM12 ANPEP APLP1 AREG BASP1 BDNF BGN BMP1 CADM1 CALD1 CALU CAP2 CAPG CCN1 CCN2 CD44 CD59 CDH11 CDH2 CDH6 COL11A1 COL12A1 COL16A1 COL1A1 COL1A2 COL3A1 COL4A1 COL4A2 COL5A1 COL5A2 COL5A3 COL6A2 COL6A3 COL7A1 COL8A2 COLGALT1 COMP COPA CRLF1 CTHRC1 CXCL1 CXCL12 CXCL6 CXCL8 DAB2 DCN DKK1 DPYSL3 DST ECM1 ECM2 EDIL3 EFEMP2 ELN EMP3 ENO2 FAP FAS FBLN1 FBLN2 FBLN5 FBN1 FBN2 FERMT2 FGF2 FLNA FMOD FN1 FOXC2 FSTL1 FSTL3 FUCA1 FZD8 GADD45A GADD45B GAS1 GEM GJA1 GLIPR1 GPC1 GPX7 GREM1 HTRA1 ID2 IGFBP2 IGFBP3 IGFBP4 IL15 IL32 IL6 INHBA ITGA2 ITGA5 ITGAV ITGB1 ITGB3 ITGB5 JUN LAMA1 LAMA2 LAMA3 LAMC1 LAMC2 LGALS1 LOX LOXL1 LOXL2 LRP1 LRRC15 LUM MAGEE1 MATN2 MATN3 MCM7 MEST MFAP5 MGP MMP1 MMP14 MMP2 MMP3 MSX1 MXRA5 MYL9 MYLK NID2 NNMT NOTCH2 NT5E NTM OXTR P3H1 PCOLCE PCOLCE2 PDGFRB PDLIM4 PFN2 PLAUR PLOD1 PLOD2 PLOD3 PMEPA1 PMP22 POSTN PPIB PRRX1 PRSS2 PTHLH PTX3 PVR QSOX1 RGS4 RHOB SAT1 SCG2 SDC1 SDC4 SERPINE1 SERPINE2 SERPINH1 SFRP1 SFRP4 SGCB SGCD SGCG SLC6A8 SLIT2 SLIT3 SNAI2 SNTB1 SPARC SPOCK1 SPP1 TAGLN TFPI2 TGFB1 TGFBI TGFBR3 TGM2 THBS1 THBS2 THY1 TIMP1 TIMP3 TNC TNFAIP3 TNFRSF11B TNFRSF12A TPM1 TPM2 TPM4 VCAM1 VCAN VEGFA VEGFC VIM WIPF1 WNT5A
Column: oncotarget-09-21366-s003.docx-0-Supplementary_Table_S4_List_of_genes_included_in_the_EMT_signature_HALLMARK_EPITHELIAL_MESENCHYMAL_TRANSITION
Caption: lines based on the expression of EMT gene set from the Molecular Signatures Database (**Supplementary Table 4**)

Genes (61): ADAM12 AFG3L2 AHCY ALDH18A1 AP1G1 AP2A1 ATAD3A ATP5PO C4B C5 CFL1 CIT COPB1 DDOST DDX17 DDX21 DDX3X DDX5 DOCK10 EIF4G1 EWSR1 F2 GMPS HADH HADHA HYOU1 ITPR3 LONP1 LRRFIP1 MCM6 MIA3 MUC19 MYO1B MYO1C NFAT5 NPEPPS NUMA1 NUP205 PDE6H PFKP PGAM5 PLEKHA5 PRDX5 RARS1 RNPEP RPL14 RPL23A RPL6 RPS14 RPS2 RPS26 RPS8 RPS9 TARS1 TBC1D15 TJP1 TJP2 UBC USP25 VPS35 ZC3H14
Column: oncotarget-09-21366-s002.docx-0-Unnamed_2
Caption: immunoprecipitates, respectively. When comparing the two conditions, 67 proteins were only detected in ADAM12L-immunoprecipitates (**Supplementary Table 1**)

Genes (20): ADAM12 AFG3L2 AP2A1 C5 CIT DOCK10 ITPR3 MIA3 NFAT5 NUP205 PDE6H PLEKHA5 PRDX5 RNPEP SPECC1L SYNE2 TBC1D15 TJP1 TJP2 USP25
Column: oncotarget-09-21366.nxml--GENE_SYMBOL
Caption: We recently demonstrated that forced expression of ADAM**1**  List of proteins specifically identified in ADAM12 immunoprecipitates and filtered using CRAPOME toolADAM12USP25PDE6HDOCK10NFAT5CITSYNE2RNPEPPLEKHA5ITPR3MIA3SPECC1LC5AFG3L2TBC1D15AP2A1PRDX5TJP2TJP1NUP205

Paper: PMC5940405
